Paper: PMC10327220 (part 6 of 11)
Gene lists read by software from the paper's tables and supplementary files (Rummagene). Names were converted to human gene symbols, whatever the organism studied; row order is not kept.

Column: media-2.xlsx-Table_S3-Her2
Caption: in each subtype. Complete lists of genes and their frequencies are provided in the **Supplementary Table S1**
Genes (1858): KCNJ3, FBXO47, H2BC3, KLRG2, ICOS, SPATA31A7, PLEKHG7, OR2T7, FAM177B, MAGEC2, MMD2, CDH10, CA10, RAP2C, WFDC12, LCE5A, EPO, LBP, SLC22A24, CRISP3, KRTAP10-1, OR10K2, FGL1, REG3A, ENTPD8, SLC44A4, HNRNPCL4, CELF3, PCSK2, KPNA7, SERPINB4, BTG4, CEL, KCNG3, CLVS2, KCNH1, IGBP1C, PRDM9, MPC1L, SSX1, CNIH2, ACOT6, UGT3A2, SYNGR3, ESM1, MTFR2, TMPRSS11E, BCAS1, MEPE, FAM111B, KRT4, NTSR1, LYZL6, OR2G3, OR56A1, ZAR1, VGF, TMEM40, TDRD1, OR6X1, CRYM, SVOP, H3C10, HTR1D, DCAF4L2, CDRT15L2, TBC1D3, GAGE13, TAF11L12, SLC22A31, MS4A8, H3Y1, MYCN, GLDC, C4orf51, ZNF729, CA9, CYSRT1, LYZL2, MAGEA9, LCN2, UPK1A, CEACAM16, LIN28A, PAGE1, CAPN9, MUC19, PRKCG, TRIM60, OR2D3, CFHR2, POM121L12, MS4A13, PAX1, KCNJ4, CCK, DCANP1, ACHE, TRIM49B, SBSN, CRYBA4, KIR3DL1, SNTG1, GATA5, OR5M1, AQP5, C11orf86, GREP1, SMIM31, CLPS, H2BC17, SLC24A2, NANOGNB, KRTAP20-4, NR2E1, KCNJ18, DYNAP, SIX4, PAGE5, PABPC1L2A, CSH1, SYNGR4, KIF1A, DKK1, TAGLN3, KRT28, CDC6, CCDC60, GFY, ARMC3, OR52E6, KRTAP4-9, PRR23A, PCDH20, NDST4, HMX2, RBP2, SLC34A3, LRRC71, IGFL3, OR9Q2, KRTAP10-10, ERBB2, RPRM, TMEM239, SIX2, OR5F1, ZIC5, KRTAP12-4, DEFB127, CTXND1, MAGEB3, LIN28B, CCL17, VN1R5, IGFBPL1, C19orf81, CCDC87, RBM20, LAIR2, POU4F2, FAM47B, GGTLC1, MT3, OR2J1, OTOR, COL10A1, PCLAF, TRIML2, MCM10, OR4A47, NTNG1, CCR8, OR14L1, SPANXN2, RFPL4B, UNC13A, AQP2, OR56A4, H2BC8, IRS4, KRTAP22-2, ABCC12, NMS, SNTN, OR10J1, TFF1, NUDT8, LIX1, ANKRD18B, HDGFL1, MYBL2, ZP2, MBD3L1, RIBC2, CSMD2, TMPRSS4, CPB1, DNAH5, CCL7, LOC102723451, SERPINA7, H2AC18, PPP2R2C, RIMBP3B, LHFPL4, NKX3-2, DCD, KRTAP26-1, MUC4, NPVF, CYLC1, CSAG1, KRTAP13-1, OR11G2, AQP12B, TIGIT, PVALB, VCX, VCX2, TACR3, OTOP3, NPPB, EPHA8, TEX13B, H4C6, UHRF1, SPINT3, RHOXF2, UGT1A3, EPOP, ACE2, VIL1, TEX19, TLE7, E2F7, OR11L1, CEP55, PRKAA2, ANKRD34B, CD177, FAM178B, SLC3A1, SYCP1, IGF2BP1, SPINK8, LECT2, GSC2, TTK, CXCL11, AIPL1, CNTN2, BSND, B3GNT6, PCSK9, LIG3, GOLGA6L6, NYX, KCNH6, SPANXN1, MT1H, ZCCHC13, ADAM2, RTP3, DEFB115, SEZ6, P2RY6, SCUBE3, FOXP3, ASB17, PGK2, TEKT1, MYT1, DEPDC1B, CLDN6, ASCL4, PRAMEF1, UGT2A1, PRDM13, LGALS9C, PRAMEF8, AMTN, CCDC83, TUNAR, LCE2D, GABRA1, GRB7, CAPS, TMEM156, FUT3, SPMAP1, GUCA1A, TRPA1, LYZL4, KRTAP3-2, PRR9, PADI3, SYT5, OLIG1, ASIC2, CEACAM5, KRTAP10-5, PRAMEF20, OR11H4, IFNA14, UNCX, GABRD, ABCC2, SCRT2, LRRIQ4, PAGE2B, ASTL, AMER3, DQX1, KLHDC7B, OBP2B, LRRC3C, UBE2U, APOBEC4, ERCC6L, SOHLH1, H4C7, OR5M9, POTED, HSD17B6, SMIM32, PRR23C, TGFBR3L, REC8, BPIFB6, ACSBG1, CGA, CKMT1A, SP8, LCE2A, OR4X2, HNF1B, KRT86, XAGE5, AMELX, ITPKA, MCF2, EDN2, FOXL3, PRAMEF14, OR9G1, GARIN5A, DYDC2, SPMIP9, CST8, DPPA2, FOXD3, SMIM45, SPACA7, FGF21, TAF11L14, GARIN3, OR5H2, RHBDL1, ANLN, ULBP1, PRR15L, TBC1D3G, ANKFN1, ZNF479, TRIM71, NKX1-1, CCL15, APOA5, OR2AG1, KCNG2, GJD3, EPPIN-WFDC6, CDK1, TRIM51, ABCC3, MS4A5, ANKRD60, HOXC11, DCAF12L1, PNLDC1, OR2AT4, IGFL1, KRTAP4-7, CDX4, OR2H2, PSAPL1, CRISP1, OR6V1, KIR2DL4, H4C1, CSH2, KCNJ10, SPC24, OR9I1, H3C14, C8orf74, PAX2, NEU4, MBD3L3, ZNF679, PCSK1N, LYZL1, PFN3, RALYL, DLX2, TXNDC8, OPRM1, MALRD1, PAFAH1B3, OR6C74, ELSPBP1, KRTAP4-3, SMIM34, TGM7, TAS1R3, RAPGEFL1, FAM9C, C4orf17, NKX2-5, SLC29A3, HTR3A, DHDH, CFAP20DC, TMEM82, USH1C, ULBP2, IFNA17, ZIC3, PDILT, DIO3, KRT6A, RAD51, HOXB9, PRAC1, GNG13, ZNF722, SSTR5, HABP2, NEK2, BSPH1, SPANXN3, TBC1D3H, SOX2, KRTAP5-6, COX7B2, IL27, MAGEB16, PRM2, MAEL, FN1, XAGE1A, TDRD12, MAGEA8, TRIM15, SEPTIN14, INA, ADAMTS20, UGT1A6, ADAMTS14, OR5AP2, SPINK13, KIF15, CYP2W1, ADAM18, PGLYRP4, RAET1E, C11orf97, MAGEB1, IFNL3, RDH16, SSX2, NXF2, TRH, TOP2A, LBX2, ATP12A, KRTAP9-1, KIF18B, CGB8, OR8K1, PRSS2, GUCA2B, COL20A1, PTK6, GNAT3, SHISA8, CELA3A, KRT36, KIF11, ZG16, CRACD, OR9A4, EPYC, SLC30A8, KRT39, IBSP, PSMD3, SLC15A1, CALY, EIF4E1B, OR6S1, TMEM202, C12orf56, SPATC1, WDR38, OR1F1, SLC26A9, H3C1, ANKS4B, TLX3, R3HDML, EDDM3B, SOX11, OR2A2, POTEM, CACNA1B, PAGE3, OR5AC2, ERMN, TGM3, SATL1, SAMD7, CCNB2, SUPT20HL2, VSIG1, FCAMR, KRT72, CRYBG2, ERVFRD-1, TRIML1, ABCC4, SMCP, OR8D1, MC2R, PLA2G2F, DDX53, PPP4R3C, C22orf42, HOXC13, TPRX1, KRTAP2-2, KRTAP21-1, SLC6A5, RNASE9, NKX2-3, TEX35, ISL2, CLGN, SKA3, CDHR5, EPGN, HMX1, TBC1D3D, HCN2, IL38, KREMEN2, OR52E5, LHX8, PRR20G, KRTAP4-16, PRAME, OR1I1, CFC1B, KNCN, RXFP4, CTSE, LASP1NB, CBY2, MFSD2A, ERVV-1, NKX1-2, NEUROG2, GSTA2, NCAPH, HS3ST6, KISS1, EDDM3A, AQP12A, OR8A1, TSPAN8, SYCN, H2BC1, NPIPA7, SCN1A, C10orf53, KRTAP10-11, PRSS1, CP, LCN1, FYB2, SLC5A11, DEPDC1, C8B, TBX10, PNLIP, CXCL17, SACK1D, FSCB, PSG3, CDT1, MAGEA10, KLK12, CXCL10, ZSCAN10, TMPRSS11B, IL21R, IFNL2, NELL1, CALHM1, CEACAM6, GAL3ST2, SNPH, MELK, RPS4Y2, DEFB126, HOXB13, CYP11B2, CTNNA2, TMCO5A, CBLIF, CRYGB, OR13C4, FEZF1, SSU72L6, H2AC19, TENT5D, MAGEA6, KISS1R, PLA2G4E, OR4K14, CBLN2, SERINC4, IGLL1, CDCA5, ACSM2A, CHGA, TEX55, IFI6, OR6C4, ZNF716, CALCB, SRCIN1, C2orf80, OR10P1, CCNB1, PLA2G3, ALKAL1, FOXG1, ARL14, SPAG11B, SPRR4, HTN3, NAA11, KRTAP12-1, ETV7, GPR119, CDC20B, TBC1D21, STAG3, FAM133A, OR10A4, LHX2, CCL20, GPR148, UGT2B17, OR12D3, NEUROD4, FOXA2, KIAA0319, ETDB, FABP6, SLC8A2, KRTAP9-4, TCHH, C4orf50, ZPLD1, KNDC1, H4C2, GNGT2, ADAD2, KRTAP17-1, H2AB3, TH, SPINK4, PBK, KIR3DL2, GZMM, H2BC26, OR5B2, KCNT1, MBD3L5, IFNL4, HS6ST3, UGT1A9, IGSF21, DRC1, PRAMEF19, ITPRID1, IFNA16, TMEM207, GIP, DNAJC25-GNG10, TBX20, PRAMEF27, LRP8, KCNK18, MS4A18, H3C13, CPN1, KRT78, TUBB3, TAF7L, OC90, MISP, REN, SELENOV, SLCO6A1, CFAP47, P3R3URF-PIK3R3, EBLN1, PNMA6E, TMEM132A, MGAT5B, PCDHA1, KPRP, SYT13, CTRB2, CHCT1, FOXE3, ARL5C, JAKMIP1, PRAMEF4, PRAMEF17, OR4K15, PRPS1L1, RPRML, ROBO2, RASGRF1, PCDH15, PPP1R14C, NDP, LEFTY1, NLRP11, PCDHA11, CARD18, NCBP2L, LIMD2, KRT20, ROPN1L, KRTAP8-1, CIBAR2, SPATA31A1, FCRL4, GYPA, OR8G3, BPIFA2, PRR20E, AMY2A, NPIPA2, STRA8, OR51T1, MAGEB10, NKX6-3, C1orf141, BPIFB1, GPR26, ACY3, OR14I1, TRPC5, RPS10-NUDT3, GABRA3, CWH43, KRT3, TTBK1, OR6Q1, GALNTL6, S100A7A, HCRTR2, CYP4Z1, OR4D11, LTA, GPRIN1, DRC7, VN1R4, ARSF, TRPC4, ENPP3, ADGB, ZFP42, CLEC3A, NKAIN4, CHAT, PRAMEF12, MBD3L2, PTPRN2, AKR1C8, GSX1, MC5R, MAGEA12, OR6K2, FSTL5, OR7C2, LRRC52, ELAVL3, OR6C6, GRM4, TACC3, ACAN, CST2, OR4C5, SDR16C5, NBPF4, MAGEA1, GJB2, ZNF695, KRT83, GRIN2C, PNMT, SPATA31A3, PHOX2B, SLC25A47, FAM24A, ORM2, IFNA6, OCSTAMP, CLEC19A, NEU2, LY6L, LYPD4, RIIAD1, OR2J2, CT47B1, LEUTX, CDK5R2, HAPLN1, ATP8A2, NPFFR2, ENTHD1, RBM46, LOC102724971, OR52E8, MOS, SLURP1, PNCK, INAVA, AQP3, OR5V1, TCHHL1, GARIN1B, ITLN2, CDC20, CAPNS2, MDGA2, TEX51, CYP21A2, KRTAP19-1, MCIDAS, ZNF735, H3C11, KCNK12, OR13C8, KIAA2012, PROZ, HMX3, CHST1, TMIGD1, ATP2B3, PNMA5, TSGA10IP, SMIM36, FGD3, DYDC1, MMP25, OR7G2, IL17REL, FATE1, IVL, DLK1, CCDC187, ANXA10, GALNT17, OR2B2, NKX6-1, MBD3L4, OR4C11, SPAG6, NT5DC4, CHRM2, SLCO1B3, KIR3DL3, ACTL7A, RLN3, SPANXB1, PLAAT2, SKOR2, ZBED2, H2BC7, CLEC18A, IL21, PSG5, INSM1, ADGRG7, H4C4, OTOP1, BFSP2, ONECUT1, PRR35, CT55, NEURL1, CSHL1, CFAP65, PDX1, MSLN, PAX7, OR1A2, ELAVL2, PADI6, OR10G9, GGTLC2, OR5T3, HELT, PLG, KRTAP5-2, IAPP, DPYSL5, RNASE10, NUDT10, CXCR5, CCDC198, LCE6A, CHRNA9, SSX3, VAX1, ACTL6B, PAGE2, TPTE, H4C5, TYRP1, CST1, MRGPRG, GABRG3, PCDH11Y, TOPAZ1, GTSF1L, OR51D1, KRTAP19-8, OR4D6, SPEM1, OR5B17, NXF2B, C1orf105, SRMS, KRTAP6-1, OR5I1, KRTAP24-1, CTXN1, TNR, CPXCR1, MCHR2, UGT2A2, CLPSL1, RNASE2, PGBD5, FAM216B, XKR7, BPIFB2, MMP12, FMO3, CD1B, H2BC18, MUC2, SPRR2D, RAET1L, OR52M1, H2AC20, LHX3, SIM2, TRIM43B, GARIN5B, OLFM3, SLC24A5, OR6P1, ZNF560, MAGEA9B, EZHIP, BRSK2, ADAMDEC1, CT45A1, AWAT2, KRTAP20-1, TMEM270, LAGE3, TPX2, CYP11B1, KRTAP10-3, GLYATL2, GTSE1, DMRTC2, OTP, LPO, MMP10, ASRGL1, PNLIPRP3, HTR5A, KIF26B, DNAH3, MT4, CXCL9, UGT1A5, H2AC17, DAND5, DEFB112, IFITM5, FAM9A, ZFR2, GABRR3, CREB3L1, KRT81, H2BC9, SGO1, DIO2, SSX2B, KIF2B, NPHS2, DCAF8L1, ARPP21, KRTAP10-9, H4C14, H2AC16, SPANXN5, LHFPL5, GPM6A, OLIG3, SLITRK1, KCNQ2, BARX1, CLEC18C, OR2M2, SP6, CDH2, GNGT1, POTEC, KRT75, TEDC2, BMPR1B, VCY1B, TAS2R38, SULT1B1, LGSN, BIRC5, LHX5, C20orf144, OR2T10, SLC5A5, CBX2, KRT85, GAGE1, DNAH8, SLC6A17, CLCA2, CFAP141, CFAP107, OR52N5, ST6GAL2, TAS2R39, NUF2, H2BC10, SLC32A1, NPW, KRTAP20-2, PRAMEF5, CRCT1, KRTAP4-12, RSPO2, SLC17A3, NKX2-6, RUMY4, GPX5, GABRG2, SLC17A1, MUC5AC, IQGAP3, PRY2, WFIKKN2, KRTAP10-8, SLC6A19, SLC5A12, H2AC7, OR4C3, RPL10L, KCNK16, SLC2A14, FEV, NR0B1, FGFBP3, HSPA6, WT1, TROAP, KRTAP5-11, TCL1A, PGC, VSX2, DNASE1L2, LACRT, OR56A5, H2AC8, PRB3, OR51G1, PSG8, RRM2, OR5M11, C19orf33, KRTAP5-4, MAGEB2, APOC4, SULT1E1, NAT16, S100A8, IFNB1, OR52E4, CT45A5, FTHL17, SLC13A3, CCDC172, RHAG, CST4, OR51Q1, DLX3, PADI1, EME1, CD5L, OASL, PDCD1, UGT1A4, SLC17A2, COMMD3-BMI1, TBC1D28, ZPBP2, KRTAP6-2, KRTAP4-4, OR4D1, DNAAF6, TMEM151A, SPZ1, TMEM190, TMEM215, H3C12, OR6C75, TGIF2LX, NFILZ, SPANXD, GOLGA6L1, DUX4, LCE3D, NEUROG3, MTNR1B, CACNG5, SALL4, UGT2B4, PLPP4, CRISP2, FGA, COL11A2, H3C8, TMEM179, SCGB1D4, DRD5, ANKRD66, CXCL8, GP2, PLAC1, GAGE12J, OR8G5, RETN, MEIKIN, KCNK2, CREG2, FGG, ABCA12, PRL, BMP8A, CLNK, KRTAP19-5, PRAMEF9, COMP, HTR2C, WNT3A, CHD5, FOXJ1, NCCRP1, STXBP5L, NKX2-2, RTL4, ZP4, SOWAHA, ALPI, OR2M5, MESP2, SCGB2A2, EGLN3, PRSS41, IFNA4, GDF2, H3C4, IFNL1, ASCL1, KRT26, DEUP1, ADAM30, H3C7, COL11A1, OR5BS1, MAGEA2, GALP, EPN3, SALL3, SCT, IRGC, H2BC11, ZMAT4, WFDC11, KCNK1, CTAG1B, SPDYE17, CABP2, MRGPRD, PATE3, SPATA3, MIOX, LHX9, HSFY1, CCNE2, BPIFA1, FOXN4, IYD, RPH3A, TEX101, RAD21L1, REG4, H3C15, PDHA2, HAO1, NPS, CDC25A, VSTM2A, CPB2, EMX1, OR10G3, SLC22A13, UMOD, DEFB128, UGT1A8, SLC18A3, MAPK8IP2, LCN9, TBR1, SLC6A4, KIFC1, KRTAP4-6, IFNA10, KRT12, NME1, TSPY2, HTR1A, KLK9, CIB3, CFC1, AMER2, GABRQ, KHDC1L, ZFP57, MAGEB18, IL12B, APCS, CEMIP, MS4A10, C7orf57, CCDC70, MBL2, MMP8, CEACAM20, SPO11, TAS1R2, NPIPB13, ACTRT1, MAGEC1, SRD5A2, KMO, BRINP3, KLK4, ALG8, LKAAEAR1, SERPINA2, NPTX2, KCNA5, ERVV-2, GAGE12H, HOXB6, RCOR2, DAZL, HES6, POU4F3, NXPH2, NGB, OR6M1, HTR1E, CNDP1, RNASE12, CHRNA6, OR8U1, BNIP5, TERB2, OR52I1, SLC34A1, C1QTNF8, GRM5, OR13D1, MAGEA3, HOXC12, OR5T2, OBP2A, LRRC46, SLC17A8, ORC1, ELAVL4, NME1-NME2, CROCC2, APOBEC1, H2BC14, GSG1L, PGAP3, LRRC10, OR5AN1, C7orf33, MYT1L, TEKTL1, MARCHF11, IFNA7, HAND1, OR10G8, CYP2B6, TEX13A, CNTNAP2, DLGAP5, TEX28, GBX2, BPIFB4, H2BC6, EFCAB5, HSD3B2, SPRR1A, GPC2, CATIP, SSX4, RAB26, PABPC1L2B, CHAC1, LGALS13, SI, ENPP7, DMBX1, CLDN9, GPR6, C3orf22, FMR1NB, UNC93A, KRTAP3-1, SSX7, MCHR1, PRAMEF10, ATOH1, OR4M2B, SCGB1D1, LUZP4, SLC9A4, H2AP, MND1, ACP7, PNOC, ADAD1, CKAP2L, SPACA4, INSL4, RUMY3, SEMG2, TRIM49C, SEBOX, SLC1A6, GLYATL3, HOATZ, KLF17, OR4C6, DNAH11, HOXD12, FUT7, VPREB1, UBE2T, DEFB4A, OR2AP1, ASIC5, ALPG, MAGEA11, UGT1A7, NLRP7, C2CD4A, PANX3, GH2, GJA8, CCN4, TRIM51G, KCNV1, DDC, BSX, SUN5, TCF24, APOH, COL13A1, H4C11, LCE3E, AURKB, CFAP73, A2ML1, TMEM92, TRPC7, KCNJ6, GNMT, DMBT1, PHF21B, IGFALS, TNIP3, OR2J3, CFAP61, H2AC14, FAM135B, DPEP1, KPLCE, OR14A16, TMEM271, PRAMEF15, RXFP3, GOLGA6L22, C8A, CRNN, DPPA3, MYRFL, TUBA3C, PLA2G2D, KRTAP4-5, POLQ, OR2T3, ADGRF4, ZIC2, CHRNA4, BRDT, GAGE2A, TRIM48, H2AC1, KRTAP11-1, VCX3A, OR4D2, ACSM6, CASP14, OR2B6, AOC1, NPBWR2, SP5, CAPSL, PRLH, HAGHL, SPATS1, WDR87, KRT25, SPATA16, F13B, C2orf78, OR8G1, KRTAP4-8, CLDN10, ISX, HNRNPCL3, SPDYC, OR10G7, POU3F2, NAT2, FOXD4L3, DEFB129, ERN2, TEX15, PASD1, PGLYRP3, MAB21L4, UGT2B10, LIPM, GJE1, CT45A10, MAGEA4, EEF1A2, OTX2, SLC12A3, WFDC6, H1-3, TEX47, MROH6, MINAR2, TBC1D26, MUC13, H1-5, LGI1, KRTAP19-7, VRTN, MLN, POTEB3, ZAN, FGFR4, MARCHF4, ISG15, LRRC31, LCT, PSG2, MSGN1, KIF20A, CEACAM7, NR0B2, MKI67, UBE2C, STARD3, GATA4, CCL11, TGIF2LY, CLDN34, ZSCAN4, LRRC15, ACTL8, PRR11, S100A9, CFAP276, H2AL3, H2BW1, ESX1, FAM163B, FBN2, CT45A3, LRFN2, DMP1, MS4A15, LGALS9B, FABP7, CAGE1, IFNA13, GJB1, FSTL4, INS-IGF2, ACOD1, TRIM49, PRR23D1, PAX4, CXCL6, KIF4A, SUSD2, SERPINB3, SLC12A1, KRT2, GALR3, POTEI, UGT2B15, SPINK6, ORM1, MED1, KRT24, AKR1B15, ASZ1, TMEM145, HES7, SPTSSB, CLEC4D, ZBBX, SPIB, PITX1, KRTAP19-6, RXFP1, S100A7, PCDHA7, SCGN, CLDN25, IRF9, LRRC45, UBTFL1, SMC1B, POU4F1, SPATA31A6, B4GALNT2, NSG2, H4C13, OR1J1, H2BW2, SPANXC, RPTN, UGT1A10, H2AC13, OR8D2, GH1, CDC7, OR1N2, SSX4B, H1-6, BMP15, UNC5A, KRTAP10-4, ERLN, CSMD3, FIMP1, GJB7, H4C8, GSDMA, LOC107983987, WFDC5, PDCL2, SBK2, RAX, CAMK2N2, CLIC3, PCDH10, PYDC2, OR14J1, GLB1L3, CDY2A, CAMP, GAST, PSORS1C2, KPNA2, AIM2, OR4N2, EPPIN, LRTM2, CALHM3, TFR2, TRPM8, UGT1A1, TBC1D3C, CNGA2, VSTM2B, TMEM132E, CES5A, CLEC20A, ADAM7, ZNF280A, SACK1C, TRPM5, CCNO, GABBR2, KRTAP21-2, LCE4A, CIMIP1, NMU, TNFRSF9, BECN2, CDH7, AICDA, LMNTD1, HPD, MIXL1, POTEJ, GAGE2E, FAIM2, KRTAP12-3, OTOG, KNG1, KRTAP4-11, CST6, FIBCD1, CCDC185, MNX1, RIMS2, S100P, HES2, AKAP14, OR6K3, MUC21, MMP13, HPDL, KRTAP7-1, AMY1C, H2AC4, ACMSD, SEMG1, CLDN14, MUC1, CPNE7, PROKR1, F8A2, FAM25A, GTSF1, SPP2, SYT4, VCX3B, OR10G2, DEFB116, SLC6A11, MUCL3, HS6ST2, NR1H4, PLCXD2, MUC6, H3Y2, CLEC6A, POTEA, AMBP, DLX1, UGT2A3, PCDHA5, OR52L1, TBC1D3E, SHH, PLPPR5, LIPG, PRAMEF2, FOXA3, ANXA13, NKX2-4, CELA1, NXPH4, LIMS3, OR10T2, NPHS1, CST5, PNLIPRP2, CTAG2, OLIG2, TBPL2, CTAG1A, TFDP3, NTMT2, USH1G, OTOL1, CFHR4, PRR23B, CLDN1, TUBB4A, TCL1B, NXPH1, OR2G6, PRAMEF6, TFF3, ONECUT2, CARMIL3, HES3, OR7D4, MSMB, MAGEB6B, SLC35B1, FOXD4L6, SLC17A4, LDLRAD1, MMP3, OR2B3, TMEM229A, UTS2, SLC5A8, TMEM171, OR10D3, FGB, OR5K3, CRYBA2, NCAPG, KCNJ1, LYPD1, LCE2C, OR11H2, OPRD1, RFPL2, GPR50, HRH3, GDPD2, KRT73, TAAR6, NEIL3, CALML5, GPR19, GCM1, INS, RIMKLA, H2BC12L, TAS2R40, CDSN, CILP2, CACNA1I, MKRN3, DMRTA2, HOXB1, SLCO1B1, PRRT3, GNAT1, KRTAP4-1, LIPF, UMODL1, GNAT2, SAMD11, KRTAP13-2, RDM1, CGB2, CORIN, MAGEB6, OR2A4, KIF14, OR11A1, VSTM2L, OR13A1, TBC1D30, SULT1C2, COL6A5, GABRA5, CT83, LCE1F, TMEM174, PPP1R14D, PSG11, RHBG, SPAM1, FGF5, TNFSF4, GSTA3, PPP1R1B, ANKRD33, VTN, FADS6, RTL1, LYPD8, TLX1, PIWIL3, SSX5, ATXN3L, CLEC5A, ZNF705D, OR4A5, IL4I1, EFNA2, KRTAP2-4, WNT7A, IGSF23, H2BC13, IL3, EFNA3, ELFN2, RTBDN, BUB1, LRRC72, ODAD3, OR8J1, CLEC2A, TBC1D3K, CPLX2, ZNF804A, OR8D4, CRYGA, PRAC2, NETO1, IL36RN

Column: media-2.xlsx-Table_S4-Basal
Caption: in each subtype. Complete lists of genes and their frequencies are provided in the **Supplementary Table S1**
Genes (1179): SOHLH2, DIO3, RNF186, PROKR1, TAL2, ESRRG, CKLF-CMTM1, EDAR, TNNI2, GFRA1, COL17A1, FSTL4, CLDN2, DBX2, HOXA6, MYOZ2, FCER1A, IL6, RGPD1, COX6B2, IL1RAPL2, SMCO3, CNTF, NAT2, DNAH9, TMEM252, TSPAN19, FGF20, TRIM55, ACSM6, CALN1, C2orf72, MYBPC1, ADAMTS19, TCF21, STRIT1, CDH20, CLEC4G, PGC, LCN6, ALDOB, MS4A1, CYP2A6, BPIFB2, ANGPTL7, INSYN1, NRG1, SCGB2A1, S100G, CLEC10A, C14orf180, DUSP26, IDI2, CLEC9A, ABRA, KCNMB2, UPK1B, ZDHHC11B, SYT6, GABRG1, GPR174, TMPRSS11E, SLITRK5, ASB15, CCDC68, ADGB, PNMT, NWD2, MAPK4, DDX3Y, CSN1S1, SERPINA11, NPPC, CKM, CALCA, ACMSD, CLEC1B, DDX25, ROBO2, ITLN1, BCHE, IRX6, CYP4F22, NXNL1, MYH2, SCGB3A1, HPSE2, RNF183, AKR1B15, NME5, PENK, PVALB, BEX1, SORCS1, TNMD, CYP4F8, NKX2-8, ADRA2B, CIMAP1D, SLN, CNTN3, ASB12, P2RY12, SPATA32, MORN5, MS4A2, CD300LG, HES5, ALOX15, FGA, MASP1, SCAND3, GPX2, SPRR1A, KLK5, MMRN1, FOXA1, ERICH4, KRT12, TSLP, CEACAM6, ARHGDIG, POU3F3, CCDC107, IGDCC3, MYRIP, KCNA4, DHRS7C, TMPRSS4, PHF21B, TAC1, C2CD4B, KLRC4-KLRK1, GALNTL6, CHRFAM7A, KBTBD12, DUSP15, FFAR3, AZU1, ZNF488, KLK11, ACTA1, GPR39, SPATA22, GPR142, ENHO, BTN1A1, SYNPO2L, S100A7A, SPRR2D, SERTM1, OVCH1, RBP2, HTR1F, FGF8, GNAO1, SLC7A4, IL22RA2, NOTO, ANKRD30A, ARPP21, ADRA1B, TRAPPC3L, CEACAM5, FGF9, ZNF208, BMX, CHST8, VIPR2, DKK4, SULT4A1, AGMO, IL24, PAEP, TECRL, SMR3B, SERPINB13, PRRT4, CPA5, SCGB1A1, QRFPR, TPSD1, ZNF630, CARD18, FOSL1, FOXI1, ATP13A5, DNASE2B, TRH, SMTNL1, PTPN5, GDA, COL4A6, ACVR1C, LRCOL1, PCP2, CIDEA, PIP, SULT1E1, GLP2R, FNDC11, CALML6, CPA3, CACNA1S, FGB, OXT, MYO18B, CYP2A7, FGG, SCN7A, RTP5, SERF1B, SPOCK3, ABHD12B, CALML3, OTC, TCEAL5, ANO3, DSG3, PLAAT2, STMN2, TRIM72, PF4, HTR2A, WNT9B, PTRH1, PEBP4, HBA2, CD1E, STXBP6, HEPACAM, PPDPFL, SLC22A3, CNTNAP2, SLC44A5, TMEM61, CACNG6, MAB21L1, KLHL40, PSG3, AADAC, MRGPRX3, DCT, CYP24A1, CSF3, PGLYRP2, CFAP161, BRINP3, RORB, PCDHGA3, PPP4R4, FCAMR, IP6K3, CHRNA1, POU2AF3, SRL, TTC36, F2RL1, CD1C, PWWP3B, PLA2G2A, HBA1, SLCO1B3-SLCO1B7, MS4A18, PIK3C2G, MYL1, MT1A, MRAP, CHRNA2, KRT14, ZBTB16, SLC14A2, CYP3A43, SERPINA6, ZSCAN1, TPSAB1, SPDEF, UGT2B11, CMA1, RPH3A, TBC1D26, ISM2, COL25A1, PLA2G2D, XDH, KCNE5, CYP4Z1, MYH7, MLC1, GALR1, DLK1, CAPN8, MKX, LRRC31, BRINP2, UPK3BL1, PTH2R, SPRR2E, TPSB2, EPGN, CCL19, GADL1, MRLN, RERGL, ODAM, DAPL1, MS4A15, HAO2, SFRP5, CAV3, GSTT2, METTL21C, PHYHIP, NTF4, PTCHD3, ASAH2, ABCC2, UGT2B17, KCNE1, STMND1, FGFBP1, EFCC1, SEMA3E, HOXA11, RANBP3L, SLC9A2, PLAC8L1, UGT2B7, ANKRD1, OVCH2, HP, GSTT2B, KLHL10, KRT13, ARHGAP40, LGALS12, HBZ, MLIP, CLDN8, EDN2, ADCYAP1, FOXA3, CTNNA3, SERPIND1, DCD, VWA5B1, TMEM31, MAJIN, MTFP1, RGS13, PTGDR2, GDF10, MUC6, ADRA1A, CSRP3, SFTPA2, PCDHB5, GARIN2, KLHL34, GLT1D1, WIF1, CSRNP3, RALYL, CYP8B1, SEPTIN12, MLANA, SMPX, ZNF257, SHISA9, FOXN1, TNNT3, KLK8, LY6G6C, S100A7, THSD7B, FAM133A, BMP3, MRGPRX2, IFNE, SLC27A6, ANTXRL, C11orf52, SDR16C5, TMEM225B, ETV3L, HAS1, MUSTN1, SOST, HJV, C2orf66, ECEL1, C6orf52, HPR, PLCZ1, PROK1, C1QL2, C2CD4A, ABCB11, GRIK3, RPRM, DEFB132, EPPIN, ACKR1, S100Z, PPP1R14D, DLX2, ZNF676, TMEM179, BEST3, FAM180B, ANXA8, SPINK6, OSTN, MS4A8, SLC25A48, SYTL5, MMP27, TTC6, SCN3A, KLRC2, PRODH, HCN1, RNF182, CACNG4, HOXB8, CACNG1, CXCL6, SERTM2, CAPN6, WFIKKN2, MNX1, ANGPTL8, CFTR, RTL9, UBQLNL, DMRT2, HTR7, DEFB131B, GPR15, GRM7, CASQ1, XKR9, FIBCD1, CYP4F11, SMTNL2, RSPO1, NPY5R, ASB11, TPSG1, BPIFB4, CHRDL2, RAB19, DRD1, AGR3, RNF223, ASTN1, PAX2, DACT2, CPO, C4BPA, OGN, CCL4L2, ZNF98, TCL1A, AKAIN1, ZMAT4, KRTDAP, ART3, TNNC1, CNR1, AMBP, ETNPPL, DNASE1L3, GCSAML, SPATA4, ZNF728, SPX, OBP2B, APOF, BLACAT1, PPP1R1A, STYXL2, C8orf48, DPP6, LEFTY2, KLK13, GHRH, NOG, ASCL1, MIA, SMYD1, SPHKAP, CAPZA3, SHISA6, CALML5, CASP14, CCDC160, GABRB3, C4orf54, CHST9, GRIN2B, MPPED2, ARL17A, SLC5A8, LOC102724971, CA4, CACNG2, MAB21L4, SP5, SPMIP8, MYF6, SPMAP2, TFF3, CHRND, AGR2, CYP1A1, GSTM5, RIIAD1, ZNF559-ZNF177, TRARG1, NAP1L2, SEC14L6, ACER1, C20orf203, SLC30A8, KLK2, NRGN, CHAD, CHGB, INSL3, LSMEM2, CDH19, ACOT6, EXOC1L, SPRR2F, EMC6, GLP1R, KCTD8, KCNC2, C6, PROK2, UNC45B, NUPR2, PSG4, APELA, SHISA3, SST, XKR5, VSIG2, CYP4F12, CTXND1, PCP4L1, IGFL1, ERBB4, LGI1, PYY, PRND, LRRC3B, SMCO1, BOLA2B, MAP1LC3C, ITIH6, CLEC3A, GJB1, PLP1, DPP10, RAB17, FABP4, IGFL4, FAM228A, LRP2, SCTR, H3-7, TP53TG3D, DRD2, NLRP2B, IYD, CD40LG, TSSK4, CPLX2, YIPF7, TMEM253, TRIM54, ADAMTS16, SLAMF6, KCNJ16, KLHL38, ART4, ZNF727, FPR2, AGBL2, AADACL2, XAGE3, CYP26A1, KCNH3, ACSM5, FAM47E-STBD1, PTGFR, TCEAL6, MUC21, CAMK2A, CLRN3, LMO1, TOX3, RHEX, SCGB3A2, OOEP, UCP1, TDRD5, MYBPC2, CITED1, LACRT, GPM6A, RAB6C, MAGEB17, TNNT1, ANKRD2, HMGCS2, EDN3, ACTN3, SLC19A3, IGFBP1, ZSCAN23, MYH1, MYOG, CAPN11, POF1B, CRISP3, MYBPH, FBLL1, CLCA4, UPK3A, UTS2B, CST9, OR2L13, CYP4A11, PDZRN4, OR2A7, PLGLB1, PTPRT, SERPINB7, PALM2AKAP2, EREG, SCEL, SACK1E, PLIN4, NRXN1, LDLRAD1, ATCAY, CRISP2, TMEM213, VGLL2, CCDC85A, KRABD1, SFTPB, OLAH, SPINK1, TMEM40, LEP, LGALS7, EPHA6, PLA2G2C, SLC7A10, CYP11A1, PPP1R27, PRRG3, MYL3, ANGPTL5, FOXE1, HIF3A, SPAG6, ALB, GPD1, DRICH1, KRT32, CPA2, ACSBG2, CNGB3, RXRG, TRPV6, PRIMA1, SERPINB5, KERA, HABP2, GZMK, CSN2, ARHGAP36, ZNF730, HMGA2, SPINK13, ANKFN1, EYA1, FRRS1L, URAD, GYS2, MYADML2, PGBDF, GREM2, FYB2, PCYT1B, ALX4, ICOSLG, PADI4, CCL16, HSPB3, OMD, C4BPB, DYNLRB2, TMPRSS5, ADARB2, SERPINA4, SCARA5, NXPH1, LY6D, ABCB5, GLYAT, MYT1, ADIPOQ, ALX1, THRSP, FUT6, WFDC6, HOXA2, DEXI, KCNU1, AK5, MYOC, CLDN10, IL20, MYL2, CFAP144, TFAP2B, UGT2B4, PCDHGB5, C11orf21, ATP1B4, CD8B2, UBE2L5, FGF19, TMSB4Y, C8orf34, AKR1B10, HSD3B1, SLC51B, LMOD2, NEUROG2, GPR12, FHL5, SLC7A3, ST8SIA2, ANKDD1B, LHCGR, FLRT3, VSTM2A, FETUB, SGCG, SFTPA1, HMGCLL1, MYL7, PPBP, GRP, MOG, APOB, EIF1AY, CCL21, SIGLEC14, PAQR9, SELP, SCG3, SCN1A, SYN3, CYP3A4, HSPB2, MS4A6E, GFAP, S100A5, ENPP3, ORM1, ATRNL1, CPB1, SLC16A12, SLC4A4, RAMACL, SLC15A5, STPG2, GRPR, DEFB1, HOXC11, FAM177B, ABCC12, SLC35F3, ZNF366, KCNJ3, C1QTNF9, PIGR, ALAS2, G6PC2, ADGRG3, LGALS7B, TRIM58, GABRB1, C9orf153, SIGLEC15, CCDC154, PLIN1, SSTR1, PKD2L2, SLC36A2, AMPD1, XCL2, SULT1C3, DIRAS2, CLEC2L, CALCR, TMEM132C, C11orf87, FAM162B, CXCR1, RNASE7, CBLN4, IGLL1, SAXO5, CCDC169, HCAR3, BMP5, LVRN, AGXT, CASQ2, SH2D1B, NKAPL, ITPRID1, RIMS4, MCCD1, GLB1L3, KCTD4, CEP295NL, SNURF, RHOXF1, INSYN2B, TP53AIP1, MMP21, C7, FBP2, CCL24, KLK7, FGFBP2, SOAT2, NMRK2, CCL13, SYT3, ZNF214, ANO4, CTSG, NLGN1, BEX5, FGF17, TFF1, SLC38A3, FCAR, ADGRF1, NCBP2L, UGT2B28, TBX4, LALBA, CMTM5, SLC38A11, SRARP, SPRR2B, LRRC70, PLD5, CRIPTO, SLC6A15, TAT, CBLN1, SPATA2L, SOSTDC1, TEKT1, SCGB1D2, CRYM, SMLR1, CIMIP6, TMSB15A, RPL3L, TMEM272, DUSP29, MYOT, SLC6A2, TAC4, GABRA2, CDH12, POU6F2, GABRA4, CLDN19, INKA1, BPIFB1, SLCO1A2, LOC102723475, SAA2-SAA4, WSCD2, NPAS4, SERPINB2, SYT9, F7, KRTAP13-4, PLSCR2, NOS1, ARC, MGAT4C, MAG, NDNF, MUC15, FSD2, CLCA2, SCGB2A2, RIPPLY2, CCL14, CYP21A2, SMIM43, COL6A6, SCGN, MSTN, CCNO, B3GALT1, ADH7, KLK1, SPRR1B, AGTR1, HS6ST2, MSMB, KRT222, ASCL2, EMILIN3, DGCR6, MOGAT1, TNFRSF17, POU2AF2, GZMM, PMP2, SPINK8, MSX2, LRRN3, UGT2B15, CHGA, DCAF12L2, LBP, DLX1, SNTG2, FGF10, NPY2R, TMEM63C, GPR88, PNLIPRP3, SLC26A3, C1QL3, PLPPR1, DEFB124, ADH4, XIRP2, FBXO40, CXCL5, FGF16, AQP7, ASB10, TACR1, C1QTNF2, NTRK3, S100A12, GP2, HBG2, FABP9, SYT15, ST6GALNAC1, HTD2, GCOM1, SYT13, SUCNR1, NTS, ZNF625, PTPRZ1, PLA2G4F, MYOD1, FABP7, ALKAL2, ZNF556, CGB7, SOWAHA, APOBEC2, OPRPN, COX6A2, RPS4Y1, ENDOU, PLPPR3, KLK3, KLK10, HS3ST4, MYPN, CASP12, CHADL, VIT, TMEM100, ANKRD31, RCVRN, PCP4, LY6K, ABCC8, RGR, ESRRB, PPP1R3A, IGSF1, SMIM35, C14orf39, ADAMTS18, CCDC178, LRRC38, SLITRK6, TRIM63, CIDEC, C10orf90, SPRR2A, VEGFD, SGK2, C8orf88, NLRP5, LBX1, FAM240C, HS6ST3, ARHGEF35, RIMBP2, KLHL30, C10orf71, GYPE, CRHBP, NHLRC4, C6orf15, GLRA3, RIC3, EPB42, PNMA2, FITM1, ELOVL3, SMIM31, PACRG, TBC1D3L, UPK3B, TAFA1, SPATA46, SERF1A, MCIDAS, PITX3, IRX4, CTXN3, GALNT8, PCDHGB7, SIK1, TFF2, LHX8, ACSM2A, TSPAN8, CHCT1, UGT3A2, ERICH2, OLFM4, PAX7, CARTPT, GDNF, CAPN13, PGPEP1L, CA6, KLHDC7A, NHLH2, PAX3, TCF23, ANGPT4, MPPED1, MYMX, TRIM34, NNAT, DCX, MEI4, PAK5, ADRB1, NUDT10, MGAM2, VIP, B4GALNT2, SLC39A2, ATP6V0D2, LMX1A, SMN2, PNMA8C, KLK6, EN2, HSD17B13, MMP23B, FOXI2, MYL11, EYA4, CCL23, NDP, ADRB3, FCER2, SAA4, AQP4, SPSB4, ADGRL3, RBP4, PI16, CADM3, IL33R, KY, CNTNAP3B, GRIA4, CSDC2, KCNA7, CIMIP2C, NRAP, CC2D2B, LYLDT1, HAP1, NT5C1A, HYAL4, CKMT1B, KCNA1, GAS2L2, ASPA, RETN, PRSS21, FAM3D, HOXA7, ADH1B, TMEM35A, KLRF1, TMEM238L, MYOCD, NPIPB2, ART5, MGARP, SPMIP5, LHX9, SCN2B, LRRC26, TMEFF2, CXCL17, SLC13A2, SLC22A12, OXGR1, KLHL33, HEPACAM2, CPA1, ADH1C, TUNAR, ADH1A, H3C6, ELANE, PRKCG, CNTFR, KRT4, CSN3, SLC1A7, PRR18, ALDH1A2, ALDH3B2, ARK2C, CRTAC1, TFPI2, CD164L2, CDKL2, FDCSP, LRRTM2, TRDN, UCN2, TERB2, FRMD1, GSTA1, CFHR3, PLCXD3, ASB5, FCN2, FCGR3B
